Paper: PMC11863423
Gene lists read by software from the paper's tables and supplementary files (Rummagene). Names were converted to human gene symbols, whatever the organism studied; row order is not kept.

Column: 12864_2025_11374_MOESM1_ESM.docx-0-Transcription_factor
Genes (8): GATA1 GATA2 HOXB13 KLF1 SP1 SPI1 TAL1 TBX1

Column: 12864_2025_11374_MOESM1_ESM.docx-0-Target_gene
Genes (10): APEX1 CYP2D6 HLA-F IL10 MICA MYC PEX5 PTGS2 RFX6 TLR4

Column: 12864_2025_11374_MOESM1_ESM.docx-2-Gene
Genes (140): ABL1 ACP5 ACTG1 AHR ANG ANKHD1 ANLN ARHGEF2 ASH2L ATF4 BATF BCL3 BID BPGM BRD1 C1QBP C1RL C9orf72 CCDC134 CD101 CD27 CD274 CD300A CD300E CDK13 CEBPE CGAS CITED2 CLPTM1 CNIH1 CNOT4 COLEC12 CSF3R CSK CXCL16 DBNL DHX16 DOCK2 DUSP22 EIF2B1 EIF5A ERBIN EXOSC6 EZR FERRY3 FFAR2 FYN GCH1 GCNT4 GNL1 GPR183 GPS2 GTPBP1 HEXIM1 IFNGR1 IL12B IL4R IL7R IRAK3 IRF3 ISG20 ITGB1 ITK JAK2 JAK3 JARID2 JMJD6 KIF13B KLF10 KLF13 KLF2 KLRB1 LAT LAT2 LBR LGALS1 LMBR1L LRRK1 LRRK2 LYZ MEFV MKNK2 MSH3 MYL11 NOD2 NR1D1 OLR1 PHB2 PIK3R5 PMS2 PPIB PRR7 PSMB10 PTPN2 RAB5B RAC1 RARA RB1 RCOR1 RFFL RHBDD3 RIGI RIPK2 RNASE3 RNF166 RORC RPL30 RRAGA SHLD2 SIT1 SKAP2 SLC12A2 SLC25A40 SLC46A2 SOCS1 SP2 SPHK1 SPPL2B SUPT6H TAPBP TCF7 TESPA1 TMED1 TMEM106A TMEM14C TNFRSF13C TRADD TRIM13 TRIM14 TRIM32 TYRO3 UNC13D VAMP2 VAV1 VIM VNN1 WRNIP1 YY1 ZFP36L1 ZNF385A

Column: 12864_2025_11374_MOESM1_ESM.docx-7-Gene
Genes (6): IL7R IRF3 JAK2 JAK3 PTPN2 SOCS1
